Paper: PMC10775988
Source: Rummagene, which extracts columns of genes from supplementary tables. Genes are given as human symbols even where the study used another organism, and not in the table's order.

Column: pgen.1011112.s049.xlsx-S22_Table-Unnamed_9
Caption: contribute to the causal effect of right GCG on the platelet distribution width. In **S22 Table**  The mapped genes and their identified GWAS catalog traits (version 2022-09-30, www.ebi.ac.uk/gwas/) for instrumental SNPs in the 224 putative causal SNP-IDP-trait pathways.(XLSX)  Click here for additional data file
Genes (34): AMZ1 BAIAP2L2 C16orf95 CAMKV CELF4 CRB1 ELL GAL3ST1 GJC1 GNA12 HBEGF ICA1L IGFLR1 ISYNA1 KMT2B MAST4 MLLT10 NTN1 NUAK1 PICK1 PLEC PSENEN SKIDA1 SLC16A8 SLC6A4 SMARCAL1 SPIRE2 SSBP4 STX8 TRAIP U2AF1L4 VCAN WDR12 WNT3
